Gene lists read by software from the paper's tables and supplementary files (Rummagene). Names were converted to human gene symbols, whatever the organism studied; row order is not kept.

Genes (7): CDK2 CDK9 FLT3 MAP3K11 MAP4K4 NUAK1 TNK2
Column: pnas.2619427123.sapp.pdf-21-Target

Genes (5): ATF2 JUN MAP4K4 MYC VEGFD
Column: pnas.2619427123.sapp.pdf-23-Gene

Paper: PMC13663767
